Paper: PMC5736866
Source: Rummagene, which extracts columns of genes from supplementary tables. Genes are given as human symbols even where the study used another organism, and not in the table's order.

Column: fimmu-08-01840.nxml--Genes
Caption: Interleukin-6, CD1**2**  The RT-PCR primers of interested genesInterleukin-6 (IL-6)SOCS1SOCS2SOCS3CD126gp130ADAM10ADAM17β-actin
Genes (6): ADAM17 IL6R ADAM10 SOCS3 SOCS1 SOCS2
